Paper: PMC8211839
Gene lists read by software from the paper's tables and supplementary files (Rummagene). Names were converted to human gene symbols, whatever the organism studied; row order is not kept.

Column: 41598_2021_91535_MOESM1_ESM.docx-0-Additional_file_1_The_Function_of_the_genes_measured_in_the_polymorphonuclear_leukocytes
Caption: 71.6% sensitivity (86/86 + 34). Day 32 ultrasound was referent for pregnancy status assessment (“**Supplementary Information**)  Supplementary Information
Genes (9): ALOX5AP, IL10, IL1B, PLA2G4A, PTGS2, STAT3, TLR2, TLR4, TNF

Column: 41598_2021_Article_91535.nxml--Genes
Caption: Increases were detected in blood cellular gene expressions of PLA**2**  Features of used primers for qPCR analysis. Sequence and amplicon size of primers for Bos taurus used to analyze gene expressionALOX5APPLA2G4AIL10IL1BIL6IL8PTGESPTGS2STAT3TLR2TLR4TNF
Genes (9): ALOX5AP, IL10, IL1B, PLA2G4A, PTGES, PTGS2, STAT3, TLR2, TLR4

Column: 41598_2021_Article_91535.nxml--Symbol
Genes (12): ALOX5AP, CXCL8, IL10, IL1B, IL6, PLA2G4A, PTGES, PTGS2, STAT3, TLR2, TLR4, TNF
